Gene lists read by software from the paper's tables and supplementary files (Rummagene). Names were converted to human gene symbols, whatever the organism studied; row order is not kept.

Genes (204): HERC1, ARHGAP32, NYAP2, TANC2, STXBP5, PCDHA10, HECW1, PCDHA12, HCN1, SRCAP, DYNC1H1, NBEA, HELZ, KAT6A, KALRN, ACACA, PLEKHM3, CREBBP, RYR2, AJAP1, YEATS2, MGA, TCF20, SCN8A, SMG1, SPTAN1, ZCCHC14, SLITRK5, AFF3, UBR4, ZNF462, TCP11L1, CACNA1B, NCOR1, PCDHA3, ZZEF1, POLR1A, ZKSCAN1, UBN1, SETBP1, AGAP1, FAM193A, ANKRD17, MICAL3, RAD54L2, HIVEP1, FRMPD4, CACNA2D1, PCDHA8, RAPGEF2, SORCS1, NF1, CMIP, ZNF407, MYCBP2, DIDO1, SYNGAP1, HERC2, TRIO, TGFBRAP1, CELF2, ZC3H13, PLXNA2, BOD1L1, ZC3H4, DENND5B, IGF1R, MBD5, PCDHA7, HTT, DEPDC5, MYO9A, SATB1, KMT2D, PRR12, BRPF3, ANK3, ADNP, ATRN, ZNF609, UGGT1, RAPH1, PRRC2A, LONRF2, GATAD2B, KMT2A, HECTD4, NRXN1, ZNF318, LMTK2, BSN, EP300, ANK2, SLC4A8, NRXN2, KCNB1, HCFC1, DOCK3, UNC79, SBNO1, ARID1A, TNRC6C, MED13L, TET3, DLGAP1, HIVEP3, RORB, KIAA1549, PCDHAC1, CACNA1C, ASXL3, ANKRD11, GON4L, KIAA1549L, KAT6B, ZNF236, DCLK1, ATP9A, PCDHA5, MEGF8, MDN1, KIF1B, TRRAP, GRIK3, PCLO, PRR14L, DIP2C, CAMSAP1, SETD1B, SCAF8, NCOA6, TIAM2, CACNA1E, YLPM1, ZNF445, SLC12A6, ADD2, PCDHA13, TP53BP1, SPEN, MYT1L, FOXK2, NAV2, ARID1B, PRKCE, FNIP2, KCNV1, PCDHA4, CLASP1, PHF12, PCDHAC2, USP7, PCDHA9, DROSHA, EP400, SCN3A, USP32, ITSN1, HIVEP2, PCDHA11, TSC1, BPTF, SMARCA4, INO80, BAZ1B, NSD1, SETD2, PHACTR1, NAV3, SCN2A, SRGAP3, PTPRD, RPRD2, PUM1, CACNA1D, DOCK9, EPG5, ARHGAP20, ASH1L, CDK13, ARK2C, MEF2D, BICD2, CHD8, KMT2E, SOCS7, USP24, IGSF3, TAF1L, KDM2A, BIRC6, TTBK2, AGAP2, PCDHA6, ATP8A2, PRRC2B, MED1, ZMIZ1, PCDHA2, PRDM2, GIGYF2, PPM1L, BACH2, PCDHA1
Column: mmc2.xlsx-Intersection-Gene_Name
Caption: per disorder. As also done in Krishnan et al.,42 we obtained 594 ASD-positive genes (**Table S1**)  Table S1. Genome-wide risk-probability predictions and rankings of DeepND for ASD and IDThe table marks the gold standard genes: 855 positively and 893 negatively labeled genes for ASD; and 579 positively and 893 negatively labeled genes for ID are given along with their evidence levels (E1 - E4, E1 indicating the highest risk). The table also provides the rankings from other gene discovery algorithms from the literature. For each gene, participation in disorder-related gene sets are provided (e.g., WNT pathway, CHD8 targets etc.). We also provide 29 gene specific details compiled from the literature

Genes (311): POLR1A, ATF7IP, FRMPD4, NBEA, PCDHA3, DROSHA, PCDHA5, ZNF318, SBNO1, KDM2A, ANKRD34A, SRRM4, NRXN1, KMT2D, RAD54L2, CTCF, ZNF609, PPM1L, KAT6B, ASH1L, GATAD2B, RAPH1, HUWE1, PHACTR1, JMJD1C, SPEN, SETD1A, SETD1B, MBD5, EP300, BSN, AJAP1, DYNC1H1, BCL11A, KCNQ3, SRGAP3, ZZEF1, RNF150, BAZ2A, HERC2, MED13L, PRDM2, TIAM2, ATP9A, KIF1B, GABRB2, PCDHA8, PCDHA6, MYCBP2, PLXNA4, WDFY3, PER2, WNK2, SYNGAP1, BRAF, BICD2, PTPRO, POGZ, TCP11L1, SCN2A, KIAA1549L, RORB, HELZ, SORCS1, BLTP1, TET3, MED1, PCDHA13, PTPRT, ARHGAP32, DENND5B, KIAA1549, SOCS7, LMTK2, NYAP2, BAZ1B, PCDHA11, UBN1, BTRC, HECW1, TRIO, GABBR2, ZNF398, ABR, TANC2, JAKMIP2, SCN8A, TRIP12, PAK3, ATRN, SMARCA4, CHD8, HIVEP2, TSC1, ZCCHC14, GRIK3, KAT6A, CSMD1, NEO1, MICAL3, DLG2, KIDINS220, RAI1, PCDHA7, FOXK2, BPTF, PHF3, ASXL3, ANK2, GAPVD1, CKAP5, KALRN, ACACA, PCDHA2, CREBBP, PRR14L, CELF2, GRIN1, TNRC18, KIF3C, KMT2E, NAV2, ZNF462, MAPK1, PTPRD, TRRAP, KCNQ2, HCFC1, TOPBP1, FAM135B, GIGYF2, DOCK3, ATP2B2, EPPK1, MEGF8, TTBK2, ASMT, FAM193A, TCF20, ZMIZ1, ANK3, KIF1A, CLASP1, CACNA2D1, ZNF445, ZBTB40, PCDHA9, MPRIP, SLC4A8, UBR4, KCNMA1, ZNF407, ARHGAP20, RYR2, EPG5, PLEKHM3, CMIP, TCF4, BCL9L, PHF12, SON, ZC3H13, YLPM1, XKR4, NSD1, ITSN1, PRICKLE2, NTRK3, ROCK2, CACNA1C, KCNV1, NF1, DCLK1, BRPF3, ERC2, PDCD11, USF3, SLC8A2, NCOA6, CAMSAP1, KIAA0513, INO80, ADD2, AGAP2, PRRC2B, TASOR2, MTF1, MARK2, MDN1, DEPDC5, CHRM3, NAV3, BOD1L1, BIRC6, DOCK9, NRXN2, GABRG3, ANKRD11, PCDHA4, HCN1, MYO9A, PUM2, CEP68, CHERP, TAF1L, NFASC, NOL4, MGA, DIDO1, CACNA1E, BRD4, MYO5A, TAF4, MARK1, ADNP, DLGAP1, HECTD4, HECW2, PLPPR4, AGAP1, ANKRD50, USP24, MYT1L, SETD2, ZKSCAN1, PRRC2A, SLITRK5, SATB1, ZNF236, STXBP5, IGF1R, PITPNM2, BACH2, UNC79, SRCAP, FNIP2, PUM1, PLXNA2, PCDHA12, DIP2C, LONRF2, ATP8A2, KCNB1, PCDHA1, MYH4, HIVEP1, SMG1, PRR12, HIVEP3, DSCAM, PLCB1, SPTAN1, HERC1, CACNA1B, AP2B1, SHOX, RALGAPB, DUSP8, USP7, CACNA1D, TGFBRAP1, MAP1B, ANKRD17, KMT2A, YEATS2, UGGT1, CDK12, TPR, IGSF3, TP53BP1, USP32, ARID1A, MEF2D, GRIN2A, SETBP1, SMARCC2, THRAP3, CEP170B, PRKCE, DIP2A, PLCL2, RAPGEF2, SCAF8, ARID1B, SLC12A6, PCDHA10, TNRC6C, TNRC6A, NCOR1, RPRD2, MAP3K4, ARK2C, AAK1, CDK13, PBRM1, PCDHAC2, ZC3H4, CNKSR2, TBR1, USP42, GON4L, SCN3A, HTT, SCAF4, EP400, TTBK1, CDKL5, PCDHAC1, PCLO, AFF3, NYAP1
Column: mmc2.xlsx-Union-Gene_Name

Genes (142): CCND1, ITGB5, TOPBP1, NOS2, RNF146, AURKA, DNMT1, DCN, NME1, NOTCH2, PPM1E, EME1, PON1, RAD18, APEX1, NCOA3, TEP1, RAD51C, NCOR1, CYP2C19, PGR, PMS1, ROCK2, TNKS, CDH1, FBXW7, STAT1, ABCC2, EP300, IGF2R, TTK, LATS1, GLG1, SMAD3, TNFRSF1B, POLB, CREBBP, IRS1, FANCC, CYP3A4, TNR, FGFR2, CDC20, CHST3, VCP, CDK4, CDKN1B, FOXA1, LCT, SSTR4, ITGB4, NCOR2, DMBT1, MCM3, MED1, TGFBR1, LSM2, ERCC4, RB1, SPAG5, REV3L, MCPH1, CHDH, COL1A1, WRN, GATA3, CLEC16A, CASP8, CAT, TP53BP1, KPNB1, ARHGEF2, TEX14, FGFR1, ITGB2, MYT1, ASPM, SMARCA4, MAP3K1, ECHDC1, TP73, NBN, PIK3CG, NOS3, CWF19L2, SREBF1, ACACA, EXO1, TOP2A, RPA1, NUMA1, KRAS, APC, CDK11B, CDK6, ATRX, PTCH1, AGT, UGT1A9, ACTB, ERBB2, HIF1A, CDK11A, PCNT, TERT, FN1, TP53, TNKS2, CLASP1, NFKB1, BRCA1, STXBP4, CENPF, FBN1, LIG1, PRKCA, PHB1, SMARCA2, TUBD1, TFRC, PARD3, NRXN2, CLCA2, DAPK1, RAD17, GRIK1, RABGAP1L, CEP250, BRCA2, NIN, TERF2, NRIP1, PRKDC, BRIP1, PMS2, AKAP13, IGFALS, PIK3CA, LRP1, MMP9, MCM7, MCM4
Column: mmc6.xlsx-Breast_Pos_Gold_Set-GENE_NAME
Caption: a common negative risk gene set. The lists of these genes are given in **Table S5**  Table S5. Genome-wide risk-probability predictions and rankings of DeepND for breast and ovarian cancerThe table marks the gold standard genes: 142 positively labeled gene for breast cancer, 58 positively labeled gene for ovarian cancer and 300 negatively labeled genes for both diseases. It also provides information about the studies used to generate the ground truth labels for both diseases

Genes (58): TNFAIP3, CYC1, LIG4, THBS4, DDR2, CUL1, GSTM1, PIK3CA, NT5E, ERBB3, BAP1, MX1, ESR1, KRAS, ABL1, CASP8, ITGB1, MTHFS, PDGFRB, MDM4, LAMC1, ERBB2, BRIP1, RBL2, FSHR, BRCA1, PTEN, ABCC1, STAT1, TFDP1, CDH1, ITGA6, CDK4, MTHFR, SLC6A3, KPNA2, AR, AXIN2, MKI67, BRCA2, IFITM1, MMP7, CDC25B, XPC, CCNE1, SELENBP1, FN1, ANKLE1, L1CAM, E2F5, CCND1, TP53, MLH3, OGT, CCND3, BRAF, IGFBP1, DNMT3A
Column: mmc6.xlsx-Ovarian_Pos_Gold_Set-GENE_NAME

Genes (29): FOXP2, RNF122, MEF2C, SEMA6D, SEC23IP, BAIAP2, GRM7, DRD5, DUSP6, SNAP25, DRD4, ZCCHC4, PRKN, TBC1D9, NT5DC1, CHRNA7, SLC6A4, FBXO33, PSD, CSMD2, SLC9A9, COMT, SLC6A3, TRPM2, NPY, HTR1B, DAGLA, WDR83, ST3GAL3
Column: mmc7.xlsx-ADHD_Pos_Gold_Set-GENE_NAME
Caption: which is compiled from the following review.75 We find 32 × 101 genes (see **Table S6**)  Table S6. Genome-wide risk-probability predictions and rankings of DeepND for ADHDThe table provides the genome-wide risk probability predictions and rankings of DeepND for ADHD and also marks the 31 positive and 893 negative gold standard gene for ADHD

Genes (108): NPIPB13, NPIPB12, SULT1A3, PRSS36, TAOK2, VKORC1, SLX1B, ZNF48, CD2BP2, ZNF785, FBRS, TP53TG3, PRSS53, SULT1A1, SLC5A2, ZG16, MYL11, SRCAP, GDPD3, BOLA2B, ZNF768, ZNF764, PRSS8, ZNF843, ALDOA, ITGAX, CORO1A, SH2B1, CD19, MAPK3, SEPTIN1, PAGR1, KIF22, AHSP, NPIPB11, TUFM, KRABD5, SPNS1, COX6A2, CFAP119, FUS, ITGAL, VN1R3, ZNF747, NFATC2IP, BCKDK, RNF40, PRRT2, SLX1A, KAT8, ASPHD1, TRIM72, ZNF668, ATXN2L, XPO6, MVP, PYDC1, SGF29, SEZ6L2, CDIPT, ITGAM, SPN, HIRIP3, YPEL3, RABEP2, STX4, CTF1, ZNF689, PPP4C, ZNF771, TBX6, TBC1D10B, TP53TG3D, STX1B, DOC2A, SETD1A, TMEM219, TGFB1I1, ZNF629, ITGAD, ARMC5, DCTPP1, ZNF646, KCTD13, PRR14, NPIPB8, TLCD3B, PHKG2, FBXL19, ZNF688, TP53TG3B, PYCARD, ATP2A1, SULT1A2, ORAI3, MAZ, INO80E, NUPR1, QPRT, ZNF267, HSD3B7, SULT1A4, SEPHS2, BCL7C, TP53TG3C, EIF3C, SBK1, BOLA2
Column: mmc5.xlsx-16p11_2-Gene_Name
Caption: 17p11.2.70 Note that these CNVs in these regions might confer risk for both disorders (**Table S4**)  Table S4. Results for genes that lie in associated CNV regionsDeepND risk rankings for the genes within 6 ASD related (16p11.2, 15q11-13, 15q13.3, 1q21.1 and 22q11) (Krishnan et al., 2016) and 6 mental retardation related CNV regions (16p11.2, 1q21.1, 22q11.21, 22q11.22, 16p13 and 17p11.2). Frequency of these CNV regions within ASD and ID individuals are provided when available

Genes (14): TRPM1, GOLGA8O, FAN1, FMN1, CHRNA7, GREM1, SCG5, RYR3, GOLGA8K, KLF13, OTUD7A, GOLGA8N, MTMR10, ARHGAP11A
Column: mmc5.xlsx-15q13_3-Gene_Name

Genes (33): RNF115, HYDIN, USP25, SRGAP2B, FMO5, GPHRA, POLR3C, NBPF15, NOTCH2NLA, RUMY4, LIX1L, POLR3GL, NBPF12, TXNIP, BTG3, CXADR, CHD1L, NCAM2, TMPRSS15, PIAS3, ANKRD35, HJV, H3-7, NBPF10, ITGA10, RBM8A, ANKRD34A, PEX11B, NUDT17, PRKAB2, CHODL, PDZK1, CD160
Column: mmc5.xlsx-1q21_1-Gene_Name

Genes (123): CRYBB2, CCDC188, VPREB1, SLC7A4, PPIL2, GNAZ, RAB36, PRAME, YDJC, BID, CECR2, CABIN1, GGTLC2, ZNF280A, RTN4R, XKR3, COMT, DGCR6, TBX1, ESS2, ARVCF, ZNF74, CCT8L2, BCR, DGCR6L, PIWIL3, IL17RA, ATP6V1E1, SLC25A18, CCDC116, SLC25A1, ADA2, GGTLC3, GGT5, USP18, HIRA, RSPH14, LHFPL7, GSTT4, SERPIND1, LZTR1, VPREB3, RTL10, MIF, AIFM3, TMEM191C, MED15, GAB4, ZDHHC8, ZNF280B, LRRC74B, GUCD1, IGLL1, TXNRD2, CDC45, KIAA1671, UFD1, DGCR2, RIMBP3B, DDT, GGT1, RGL4, SMARCB1, GSTT2B, MICAL3, RIMBP3C, CRYBB3, TOP3B, DDTL, CLTCL1, MAPK1, GP1BB, UPB1, OR11H1, TSSK2, TUBA8, SPECC1L, MRPL40, TRMT2A, POTEH, IGL, BCL2L13, SNAP29, ZNF70, PPM1F, RIMBP3, PRODH, DERL3, P2RX6, RANBP1, SNRPD3, DGCR8, GSTT2, CRKL, MMP11, YPEL1, SLC2A11, TMEM191B, HIC2, DVL1, HDHD5, SEPTIN5, GSC2, THAP7, SGSM1, CHCHD10, TMEM121B, PI4KA, SCARF2, TANGO2, PEX26, IGLL5, DRICH1, GNB1L, SUSD2, LOC102724197, LRRC75B, SDF2L1, UBE2L3, KLHL22, ADORA2A, DCAF5, CLDN5
Column: mmc5.xlsx-22q11-Gene_Name

Genes (78): YDJC, UBE2L3, CDC45, ZNF280B, GNB1L, CCDC188, DGCR2, BID, GP1BB, RSPH14, LOC102724197, TBX1, CLTCL1, RTN4R, TXNRD2, SDF2L1, SERPIND1, PRAME, BCL2L13, IGL, DGCR6L, MRPL40, TANGO2, TSSK2, GGTLC2, TMEM191B, ARVCF, CCDC116, YPEL1, GSC2, PI4KA, MED15, COMT, MICAL3, RIMBP3C, PEX26, P2RX6, CRKL, PPM1F, GNAZ, UFD1, THAP7, DGCR8, PRODH, RIMBP3, SLC25A1, SLC7A4, ZNF74, LZTR1, TOP3B, SEPTIN5, SCARF2, TUBA8, ZNF280A, CLDN5, PPIL2, GGTLC3, KLHL22, TRMT2A, ZDHHC8, DVL1, DGCR6, VPREB1, HIRA, AIFM3, IGLL5, DCAF5, SNAP29, HIC2, SLC25A18, ATP6V1E1, RIMBP3B, LRRC74B, ESS2, MAPK1, RTL10, TMEM191C, RANBP1
Column: mmc5.xlsx-22q11_21-22-Gene_Name

Genes (237): EME2, METRN, ZNF75A, UBE2I, PDIA2, SNN, TNP2, TRAP1, ZNF213, JPT2, STUB1, MSLN, TRAF7, ATF7IP2, CEP20, HBZ, CAPN15, HS3ST6, PMM2, RAB26, CARHSP1, PRR35, ELOB, SLX4, TSC2, ZNF263, NDE1, CDIP1, TEKT5, MEIOB, PKD1, RPS2, CCDC154, NUDT16L1, PKMYT1, CACNA1H, OR1F1, IFT38, NPIPA1, MRTFB, MCRIP2, NHLRC4, WFIKKN1, UNKL, CLDN6, ZNF500, PRSS27, TMEM114, CLEC16A, RNF151, RHBDL1, PARN, FLYWCH2, HBM, NME4, GLIS2, NDUFB10, HBA2, TFAP4, ZSCAN10, ZNF205, ERCC4, TXNDC11, ROGDI, NPIPA5, DNASE1, CIITA, NOXO1, NAGPA, WDR90, PDXDC1, ADCY9, ABCC1, DNAJA3, VASN, PAQR4, ABCC6, METTL26, ZNF174, PRSS41, TPSG1, SEPTIN12, BAIAP3, TBC1D24, NLRC3, GFER, MEFV, SRL, WDR24, CLDN9, PPL, MARF1, CLCN7, TEDC2, HAGH, PLA2G10, TNFRSF17, RHBDF1, ZSCAN32, FAHD1, MYH11, TELO2, NPW, CASKIN1, ZNF597, PRSS22, CORO7, SHISA9, CHTF18, EEF2KMT, LITAF, AXIN1, NUBP1, HCFC1R1, IGFALS, LUC7L, SYNGR3, DNASE1L2, MLST8, BFAR, TPSB2, MRPS34, RPUSD1, TIGD7, GNG13, RRN3, ZNF200, TNFRSF12A, SMIM22, TPSD1, NPIPA3, PIGQ, NOMO3, RNPS1, GLYR1, FLYWCH1, SNRNP25, NHERF2, HAGHL, PGP, NME3, TBL3, NPIPB2, HMOX2, USP7, FAM234A, ZNF598, GNPTG, PRSS21, MGRN1, CPPED1, NTN3, NMRAL1, BRICD5, KCTD5, CEMP1, ANTKMT, TSR3, PTX4, RSL1D1, TMEM186, E4F1, CRAMP1, CREBBP, NTHL1, PRSS33, ABCA3, ALG1, AMDHD2, ANKS3, CCDC78, PGAP6, POLR3K, ABAT, EMP2, SSTR5, MSRB1, SNX29, BICDL2, RAB40C, ZC3H7A, UBN1, DEXI, IFT140, FBXL16, JMJD8, CIAO3, LMF1, MAPK8IP3, MPV17L, GRIN2A, RMI2, OR2C1, ATP6V0C, SOX8, C1QTNF8, NTAN1, GREP1, IL32, SPSB3, HBA1, NPRL3, GSPT1, NAA60, HBQ1, NPIPA2, PAM16, RAB11FIP3, NOMO1, ARHGDIG, PRM1, CCNF, UBALD1, RPL3L, ECI1, RGS11, THOC6, MRPL28, RHOT2, BMERB1, SEC14L5, TVP23A, TPSAB1, TMEM204, KREMEN2, PRM3, METTL22, DECR2, MPG, RBFOX1, PDPK1, MMP25, SOCS1, NUBP2, SRRM2, ZG16B, PRM2
Column: mmc5.xlsx-16p13-Gene_Name

Genes (63): ALKBH5, TBC1D28, SMCR8, FBXW10, LGALS9B, GRAPL, TVP23B, CDRT15L2, FLII, PIGL, AKAP10, RAI1, SHMT1, CCDC144A, TOP3A, ZNF287, SLC47A1, NT5M, EVPLL, GID4, EPN2, LGALS9C, PRPSAP2, CENPV, SLC47A2, DRC3, MYO15A, KCNJ12, MAP2K3, TRPV2, FOXO3B, DRG2, B9D1, PLD6, MIEF2, ALDH3A2, TOM1L2, ZNF624, ATPAF2, MAPK7, MFAP4, COPS3, SREBF1, RNF112, DHRS7B, FLCN, USP22, TNFRSF13B, SACK1G, ALDH3A1, RASD1, LLGL1, PEMT, LRRC75A, NATD1, SLC5A10, UBB, MED9, SPECC1, MPRIP, GRAP, ULK2, KCNJ18
Column: mmc5.xlsx-17p11_2-Gene_Name

Genes (1782): STARD8, PUF60, ITGA4, CBS, TECR, SFPQ, XKRX, MPLKIP, NDUFS3, ACY1, ADNP, GABRQ, OCRL, SPG7, GBA2, TAF7L, NIN, TUBAL3, FOLR1, GPRASP1, PCDHB13, PAM16, PLCXD1, IFNAR2, SLC25A39, MYT1, RPS6KA3, GLI3, GAD1, ALX3, EVC2, FANCD2, POLG, SNX14, MAP3K15, GNRHR, KCNK12, POMGNT1, ZNF711, KATNB1, SLC1A2, EDA2R, PNPLA6, CEP152, CAMK2G, THPO, MAOA, CCNA2, BEST3, MXRA5, CHRND, TBC1D20, NFKB2, RXFP1, VPS39, PAK3, CTDP1, TNPO2, NSUN2, LNX1, SMARCB1, ZNF292, SBDS, EIF4A3, AP4E1, TREX1, BCKDHA, STS, PTPN21, SYNE1, MAGEB2, PGRMC1, RASGRP1, HDAC4, ESX1, COQ2, PACS2, CENATAC, RNF125, TRIP12, GDI1, PIN4, TTC8, ZNF565, EXT1, TFAP2A, GRN, KYNU, HEPACAM, PPP2R5D, ELOVL4, SLC16A1, AP3M1, HPD, PTPRR, ATP2A2, RTEL1, TRPM6, KDM6A, PHF21A, ACTG1, EYA1, RNF113A, CCDC18, MGAT4C, XPNPEP3, DMD, SHANK2, GPS1, MORC4, CD99, FUCA1, RECK, GPR84, SPR, BLM, PDHX, DNMT3A, COL4A2, CAP1, CYP7B1, TAAR2, TLK2, MBTPS2, GRIN2A, SCAF4, IKBKG, XPA, PTDSS1, TCF12, ITPR1, DLX3, RBM28, POMT1, CREBBP, PDX1, CYP27A1, NDUFS2, HEMK2, PMEPA1, AKR1C4, BSND, CERT1, STXBP1, PNP, AQP2, TSEN34, CYP4F3, ATL1, C12orf57, LRRK1, DDX20, PEPD, CNKSR2, NDST1, TECPR2, AFF4, PRPS1, BRAT1, DUOXA2, MTHFR, GNPTG, NCKAP1, MYOF, PEX5, ASMT, FBN2, HROB, TRMT1, MAGEB10, THAP1, ESCO2, CSNK1E, IGSF1, RYR1, COX20, MYO1E, CHRNA4, LZTFL1, CHD6, FOXP2, DDHD2, COX15, DPF2, PCGF2, UBTF, TRIM8, DPP6, NBN, UTP14A, GPSM2, ARHGAP30, GNPAT, ACOT9, GRM7, UBE3C, GBE1, ZNF592, MEOX2, STAB2, GAN, MMP27, FBN1, ZBTB18, PNPLA7, DOCK8, POLR2M, XPO1, NAPRT, COX6B1, AK1, GIMAP8, ATXN10, SATB2, FANCA, YAP1, KAT6B, UBE3A, CHD7, ACAT1, ASH1L, MTCH1, BRAF, TUBGCP6, ZNF425, XPR1, SUPT16H, PRRG3, GRIP1, FAM8A1, NAGLU, CCBE1, SOX5, NDUFAF2, ZFHX4, NDUFAF5, TMEM132E, RBM8A, CDH15, ABCC9, PTPRT, ERCC2, PCDH18, AMT, SHOC2, LINS1, ACO2, PAX8, NKX2-5, TCN2, ITGB3, AP3B1, PDHA1, EEF1B2, HOXA1, DPF3, SOX3, ADGRF4, DIS3L2, SLC46A1, UQCRC2, NKX2-1, PCCA, MAF, FAAH2, CPLANE1, SMARCC1, SETDB2, RUNX1T1, RABL6, DNAH17, FRG1, MTMR1, LAMP2, DNAH5, MAGIX, LARP7, AMER1, SMARCA4, ASPM, HDAC8, MYH9, DIP2C, PSAP, ODF2L, GSE1, CRPPA, STIL, MMAA, AHCY, PIK3R2, DPM1, MT-CO2, SP7, PTCH1, PPP2R1A, PEX3, TACO1, RASIP1, CNOT3, INS, ZFX, TRAPPC14, SLC19A2, MPV17, PHACTR1, RNASET2, PTGR1, COL25A1, AAAS, CTCF, AASS, ARHGAP6, CUL4B, PGK1, WDR13, DOCK11, POGZ, GUCY2D, ETFB, FREM2, FASTKD5, BBS9, BIRC6, ENOX2, NALCN, FARS2, SOBP, ADRA2B, PDSS2, HEXA, LHFPL3, RALGAPB, DLD, SYNGAP1, ZBTB24, TSPAN7, AHDC1, IFIH1, VAX1, ABCC8, NEDD4L, UPB1, USP27X, CWF19L1, TMEM237, CDK6, NIPBL, QDPR, MSH6, RARB, DARS1, PDCD1, PC, CBL, SUCLG1, ASCC3, ZNF407, CRLF1, POR, MECP2, NR0B1, TRAPPC9, SLC1A1, ANK2, ATP2B4, TSEN54, SLC12A6, PRPF39, PORCN, PABPC5, CRLF2, FASN, CHAT, DDOST, ATRX, NHS, MYO5A, DPP3, NDUFA2, BBS10, ARFGEF2, FOXP1, CHL1, PIGT, RBMS3, PTH1R, FH, GOLGA3, MEGF8, ALDOA, CLN8, CEP135, PTPN11, SPAG17, WWC3, CUL5, TSC2, BBS2, NUAK1, PASD1, GM2A, WFS1, SLC6A20, TIMM8A, SNRPB, HPRT1, MEGF11, TUBB3, MT-ND5, B3GLCT, KRT80, SLC25A5, DYM, NDP, DUOX2, ZC3H14, SLC4A10, SMAD4, SRPX2, ARPIN, KPNA1, BCAP31, RAB33B, SC5D, PEX6, TTC21B, NAA40, ALG13, RET, RFT1, GRIN2B, CDKL3, UNC13C, FBXO5, ARHGAP36, ASS1, ASCL1, ELN, BBS4, FGD1, SLC36A2, TBC1D8B, ARSF, TMCO1, ARG1, KMT2C, INTS6L, GNAQ, MT-CO1, RPL10, BBS1, DPF1, ATP1A2, PYCR1, KRAS, CNKSR1, CDS2, SRCAP, COLEC11, MVK, MYH3, POLR3A, IGF1, MT-ATP6, CCDC22, POU1F1, CRK, XIAP, MKLN1, MCM3AP, CALM1, DLG3, FAR1, VAMP7, CSDE1, ADSL, DYNC1H1, ST3GAL5, APH1A, UPF3B, ASB1, RNASEH2A, UGGT1, TKTL1, NRAS, POLRMT, TBCE, SURF1, OR5M1, NHP2, WDR62, SMARCD3, LCT, EXOSC3, ZBTB20, DBR1, DDC, CDKN1C, MLYCD, GALT, ANTXR1, LMBRD1, TSHB, SLC16A2, BCKDHB, PCDH10, PIK3R3, SLC6A19, NLGN1, TMEM41A, PANK2, PACS1, NDUFA12, RIMS2, TUSC3, ADAMTSL2, MGP, CC2D2A, MTMR2, AGTR2, PSEN1, NSD1, PIGL, TBC1D24, AWAT2, ADCY7, OR10S1, LMNA, GRIA1, ERCC6, PRRG1, CC2D1A, HNRNPU, LTN1, STT3A, NGLY1, GOSR2, PJA1, DGCR2, EXOC6B, GON4L, CPXCR1, PTCHD1, VCX3A, PAFAH1B3, ZEB2, TRPM7, DIP2B, REPS2, CEP19, ZNF81, WDR45B, KRT85, ACTB, MAGEC3, SHOX, ARSL, GAS2, HDGFL2, FAM47B, ROR2, ANO5, DCXR, DNM1, CRIPTO, ERBB4, ZDHHC15, GRB14, DIAPH3, S100G, DIAPH2, CNTN5, ASB12, BTD, UBE2A, USF3, POLR3B, SPINK5, ARIH1, KMT2E, GABRB1, SYP, SLC6A3, ATXN1, CTPS2, KMT2B, WNT5A, SERAC1, RBBP8, LARGE1, CLPP, GCSH, SETBP1, POMT2, HIVEP2, RNASEH2C, CCNT1, KLHL34, PHF8, PEX1, PRICKLE3, SRPRA, RAB39B, SETD5, TFAP2B, LONP1, BMPER, ADA, SYNRG, SMPD1, L1CAM, GNS, AP1S1, SNTG1, SPTBN2, FAT1, HCRT, DEPDC5, METTL23, EP300, CACNG2, WNT1, IFT172, KDM1B, ATP6V1B2, ZFHX3, OSBPL5, ESAM, AUH, PIK3CA, TREX2, ACADM, HMGB3, STUB1, MAP2K1, HESX1, PRODH, GTPBP8, SLC31A1, HDLBP, SDCBP2, KIAA0232, PCLO, GNE, EEF1A2, MOB4, KAT6A, ZNF41, FGFR2, PLK4, AP2A2, MAP7D3, ARID2, GNPTAB, BBS12, TTF2, MOCS1, URB2, NGEF, FGF14, RENBP, ERLIN2, OBSL1, RRM2B, MT-CO3, TWNK, ARID1A, SFXN4, TAT, DCX, GCDH, PSMD10, NDUFS7, AKT3, KCNJ1, SCAPER, ZCCHC12, DARS2, KIF4A, ZBTB40, TUBA1A, GPI, SYTL5, SRGAP3, NTRK1, DPP7, SLC9A6, IVD, IGBP1, NUP62, KANK1, LAMA2, MLC1, MBTPS1, HAUS7, DLAT, DENND6B, POC1A, RAB40AL, OGT, ALG6, GRM5, ATP2B3, GLI2, SCN8A, EIF4G1, NPRL2, BCOR, PSMA7, TPK1, FTL, CYB5R3, GLRA2, CLPB, MIB1, FASTKD2, ALG3, VPS53, PCNX1, SYNCRIP, OTX2, GSPT2, OAT, OTC, DST, RPS19, MLXIPL, MASP1, HTR7, PHF19, KDM2B, CLN3, COG1, COG8, TBX18, ASAH2, DYRK1A, FBXL4, CEP83, KIFBP, LRP5, IFT27, TOR1A, MANBA, NKAP, AKAP4, PLP2, MED13, KIF14, GORAB, DHRSX, PROC, ALDH4A1, HERC1, CTH, CDON, B4GALT7, DUSP15, AKAP17A, RRP1B, RYR2, CCDC8, PEX10, CLN6, UBR1, DNMT3B, FGFRL1, RAPGEF1, BMP15, PIK3C3, COQ5, PAX2, GLB1, NFATC1, PHIP, AP3B2, SOS1, TUBB2B, CRTAC1, GNPDA1, JAM3, ETHE1, GCK, BDP1, DLG4, BRD4, USP46, PBRM1, NR1I3, PHF10, CHD2, FANCB, SPG11, PEX7, NDUFA10, ALG9, CCDC39, FAM111A, SVIL, ASPA, MED17, PGM3, PTEN, LRMDA, NT5C2, CACNA1C, AGO1, HEXB, SCP2, SHANK3, RLIM, MAGEA11, SMC3, PGAP2, CTNNB1, ANK3, CSTF2, CPS1, PAX5, PPT1, C1QTNF6, PSPH, SEMA4G, DLG1, NLGN4X, NDUFAF6, GRIK2, IFT81, DDR2, ZBTB16, CDT1, TOP1, ZIC2, ANKRD11, ATP1A3, MMAB, MYO1D, LIMK1, PIGN, TPI1, ATR, DNAJB9, FANCC, MED12, ACVR1, HDX, COG6, HECTD1, CANT1, KMT2A, PEX2, NRXN1, PAX1, ARL14EP, FCRL6, EMX2, PIGO, AP4S1, CSF2RA, ARHGEF10, SYT1, WT1, ANKH, ESS2, TTC19, GPRIN1, PIWIL4, MED13L, ZMYM6, SNX3, ANKRD12, BUB1B, ZBTB41, PLCB1, EDC3, GRID2, PCDHA13, SV2B, NSD2, TAF1, CLCN4, TMEM67, CAPN10, DNA2, CYTH1, MTF1, ITIH6, ARTN, BMP1, LRPPRC, HARS1, RAD21L1, RUBCN, ATP7A, SDHA, HRAS, ZNF385B, NDUFS6, SREBF2, GAMT, WDR73, PCDH11X, NFIA, CCDC137, APAF1, RGS7, MYCN, DDX50, FGFR1, DCAF17, RNF38, POLA1, SLC16A3, PCCB, TTN, DRD4, DPAGT1, PLXNB3, H2AC11, PURA, DHCR24, CHKB, CTSD, ATXN3L, H2AZ2, PHKA1, CRADD, MCCC1, CDK11A, COL4A6, KIF11, ZC3H12B, GAB3, KRABD4, ERCC4, CEP164, ACE2, CAMTA1, GNAO1, SLC35C1, OMG, SAP30BP, SRBD1, RELN, RIOK3, GLRA1, TENM1, USP9X, ATP1B1, SLC25A15, ZNF44, MT-CYB, PEX16, NDUFS1, D2HGDH, ADGRG1, CCNB3, KCND3, TP63, XYLT1, HAL, OXCT1, HGSNAT, ARL13B, ARHGEF7, NOP10, EPHA5, SCO2, CCDC88C, AFG2A, KANSL1, ALG2, TSEN2, POLR2A, OPHN1, OPRL1, CHST14, PQBP1, DAG1, LZTR1, MMACHC, MKRN3, SLC5A5, ALX4, KCNC3, CDK5R1, RIMS1, SUFU, JCAD, PAX6, CUBN, NTM, SKI, ATP12A, DDX3X, SLC6A8, PAFAH1B1, GUSB, UBR5, DMXL2, SVBP, ERCC1, DVL1, NTNG1, MAGEB1, MCAM, HYCC1, NDUFA11, EEIG1, TBX1, C2CD3, MTOR, PSMG4, RREB1, NOTCH3, ACD, BTN1A1, CNNM2, THOC2, KIF1A, EZH2, PIEZO2, KIF5C, ZNF451, ASXL3, GK, STX1B, TRAK1, MID1, SOX11, LBR, MTRFR, EMILIN3, MID2, CIT, TGDS, ZNF384, KCNH4, KCNA2, ST3GAL3, SPATA13, ARID1B, PEX26, NDUFAF1, VIPAS39, MAGEC1, HDAC6, OPLAH, HHAT, TG, RBFOX1, MYO7B, SNAP29, KDM1A, P2RY4, TBL1XR1, KCNT1, FLNA, SLC7A7, MINDY2, UNC80, ETFA, BLTP2, P2RY8, NPAP1, DGCR8, NFASC, CLCN7, FIG4, CACNA1E, PALLD, SLC33A1, VPS33B, DLG2, DENR, DMPK, SLC25A22, CTBP1, SOX10, DGKH, FAM120C, SOX2, RNASEH2B, GALE, STRA6, C1D, NLRC5, CERS1, WDFY3, CACNA1F, XPO5, EMC4, EIF2S3, MCPH1, TSC1, CNOT4, TBC1D14, TSPAN17, CNTNAP2, DDX53, CASK, KNL1, ACACB, HMGA2, COX14, BRWD3, ERCC3, NDUFA1, SLC6A17, PEX13, MOGS, DOCK9, SMS, VLDLR, NISCH, SCN2A, GFAP, NLRP3, CNBP, CDK8, ACADSB, ITGA5, ASNS, NR4A2, ALX1, ADGRG4, RPE65, SLC26A9, RGS14, SPTLC2, JARID2, ELP2, CHD1, HERC2, ALG1, KLHL11, VPS13B, PNKP, PDP1, COLEC12, ADAT3, SLC25A53, NLGN3, SAR1B, PLOD3, DBT, ALMS1, CELF2, SGSH, RBM10, LMNB1, ZMYND11, PTS, COA5, TAF2, GJA1, ABCD4, FANCE, RUNX1, TPP1, ALG12, ACIN1, TNKS2, CHRNA7, ACADS, ZMYM3, LIG4, BRSK2, HCCS, STAP2, RP2, MCOLN1, AP4B1, MTCL3, AUTS2, TUBB2A, TRPM5, TGFBR2, INPP4A, MMADHC, AGPAT2, FLNB, PDSS1, DPYS, NDUFB3, BSCL2, CEP290, FAM13C, SYTL4, SPTAN1, PDGFB, TMEM138, PTRH2, ZFYVE26, SHH, CNOT1, EHMT1, KCNB1, KDM6B, MAGEL2, SPRY3, SMARCE1, DGCR6, COA8, MBNL3, RMND1, UBQLN1, PGAP1, THBS1, GRIN3B, RPGRIP1L, LAMC3, ARHGEF4, ACSL4, MAN1B1, DLL1, ASAH1, SDCCAG8, ARHGAP31, PLCL2, TMLHE, IQGAP2, KIRREL3, PCNT, SLC35A2, PCDH19, FMR1, GABRB3, IL3RA, RALGDS, NDN, CLIC2, MEF2C, PAH, PUDP, NDUFV2, SDHAF1, SLC2A10, TRIO, NFIX, MSL3, EBAG9, PLP1, KCNA1, AFF2, DHX30, NOTUM, MARS2, ARHGDIA, RB1CC1, SLC1A4, GATAD2B, REST, JAG1, KIT, LAS1L, EIF2AK3, ASXL1, MGME1, COQ9, MAT1A, AMPD2, B3GALT6, DHCR7, MLH1, SLC35A3, ATP6AP2, RPGR, RUVBL1, YWHAE, SACS, ATP6V0A2, YWHAG, NR2F1, LRP2, THRB, FOXRED1, ACTL6B, TCEAL3, SMG9, SIX3, NDUFB9, AHI1, PHF6, ACSF3, BBS7, MYT1L, AVPR2, ADAMTS10, METTL14, WAC, BBIP1, BBS5, HAX1, GJB1, H4C2, MAGEE2, ALDH7A1, TMEM231, UQCRQ, SLC4A4, TRPM3, TMEM216, LARS1, PPP1R15B, MTFMT, PRSS12, PARP1, KLHL15, SMARCA2, KLF12, CEP41, GRM1, TGIF1, DENND10, A2ML1, RAD21, CEP57, DDX11, POLG2, ABHD5, KDM5B, KIF7, RAF1, TTI2, PDIA6, H2AC8, FETUB, ZCCHC8, DEAF1, FKBPL, WASHC4, AIMP1, RAB3GAP1, DKC1, KLHL21, USP15, MTO1, ERCC5, NDUFS4, ENTPD1, RGMA, PTCH2, DHTKD1, MELTF, B3GNT4, RAI1, TMEM165, POMK, PSMB8, CDK5RAP2, FBXW9, MPHOSPH6, TMC4, THOC6, TAC3, SMARCC2, SUCLA2, MED23, CTTNBP2NL, SHROOM4, PDIK1L, SHROOM2, KCNQ3, UROC1, CHAMP1, NDUFV1, FOXG1, ALDH18A1, TWIST1, SHANK1, AIFM1, NGF, NAXD, SMOC1, CTSA, PMM2, MPHOSPH8, MKKS, YY1, TEPSIN, MTRR, FGF22, CPAP, FGFR3, CUL3, ABAT, AFG3L2, HADH, PRKRA, GRIA3, RARS1, SALL1, DENND2B, EYA4, NPC1, NDUFAF3, ANO10, APTX, NCAPD2, FAM20C, STARD7, GRIA2, ACAD9, IER3IP1, NRXN2, RARS2, CCNQ, INSR, TCF4, BTK, KANSL2, STK36, OFD1, TRIM3, MTMR8, CACNA1D, NF1, PRKCA, ATIC, PRKAR1A, PTPRM, PDE4D, PRMT9, EBP, SLC25A6, KIF26B, TMEM240, TCTN2, TRAPPC11, GATA6, EPB41L1, GATM, KCNQ2, ZDHHC9, IL1RAPL1, TERT, NECAB2, CIC, PAX3, FAM91A1, BIN1, SMC1A, UMPS, TCTN3, PPM1D, ASMTL, CA2, PRKCB, RFX3, HIPK3, UTP14C, TRRAP, HUWE1, BLTP1, HCFC1, CLCN5, TRPC5, HLCS, FREM3, HSPD1, NBEA, ARMC9, SEMA3E, GP1BB, SSBP3, AMY2B, SPECC1L, ORC1, SZT2, SLC12A1, GABRA1, HSD17B10, EFR3A, PEX12, AGA, PIGV, L2HGDH, PRDX5, CCDC78, HSPG2, IYD, MAPK10, RAB3GAP2, VRK1, NPHP1, AKT1, IQSEC1, ERCC8, ALDH3A2, FTO, PRDM12, HCN1, TCF7L1, WWOX, TANC2, PTPRK, TBR1, DNAJC19, PODXL, CELSR1, PUS1, RTN4RL1, CFP, WDR45, TMPRSS12, NDUFAF4, SUMF1, ACTL6A, ELAPOR2, ARSA, GCH1, CRBN, H3-4, TGM3, B3GALNT2, CDK16, BRPF1, ALDOB, TUBA8, CKAP2L, EFHC2, SIL1, CYP2U1, ALS2CL, ZSWIM6, DDX59, SASS6, RALGPS1, SYN1, COX10, ABCD1, MPDU1, NOG, EPPK1, TNR, GMPPA, PECR, G6PD, KATNAL2, CAMK2A, WDR81, SPRED1, SCO1, IDUA, RGN, MBD5, LETM1, KCND1, PEX11B, RIT1, NRN1, RASGEF1B, ACOX1, CSPP1, MRS2, BCORL1, DNAJC6, NRK, DCAF4, POU3F4, WDR19, GJC2, MTR, FRAS1, MYO1G, FLVCR1, GLDC, COG7, STT3B, GPT2, NEXMIF, GMPPB, RAB2A, ARL6, ITGA7, MMP8, ST3GAL6, TRIM29, FKRP, ASL, TLR8, KCNH1, NLGN2, UBE3B, GNAS, GSS, RTL9, WNK3, ARHGEF6, SLC2A1, NECTIN1, RAB27A, NAA10, TFDP1, FRY, DISC1, DUS1L, RAB18, ACBD6, IFNG, RARG, INPP5E, CACNA1G, ATN1, MKS1, KCNJ10, MTMR12, SEPSECS, CDC42BPB, GLUD1, ADK, SNRPN, NAGA, DNAH7, UBN2, NPC2, BRWD1, NSDHL, ZNF526, GTF2H5, BCS1L, TSPYL5, SMARCD2, CDKL5, IQSEC2, BRF1, EPC2, H1-4, PHGDH, KLF8, STAC3, EPHB2, FBXO31, KLHL4, ZNF674, ADAR, ZMYND12, SPAST, CCDC28B, ATP8A2, COL4A1, UBR7, CLN5, CHD3, ARX, SBF1, ALDH5A1, PRRT2, FIGN, NPAS4, THUMPD1, SIN3A, EFNB1, STXBP3, KDM5A, CTTNBP2, DCHS1, CA8, KMT2D, HMGCL, MAGT1, ROGDI, NDUFS8, CPLX1, IGF2, GPC3, AP1S2, CLCNKB, MMUT, PROX2, PRDX4, BCL11A, VPS37A, KPTN, TRIM32, CLCNKA, PGAP3, FRMPD4, PEX19, SLC6A13, PLA1A, NACA, NSD3, PM20D1, PWWP2A, SMARCD1, GPR153, PCOLCE, SNIP1, LHX3, SUOX, RECQL4, PLA2G6, MOCS2, ALG8, KCNK9, TSC22D3, SCN1A, TGFBR1, FMN2, DHDDS, MAPK8IP1, MCCC2, DCHS2, NUP54, SYT14, MYH10, B4GALT1, FKTN, CHD8, GLYCTK, ARHGEF9, LAMA1, GATA1, SLC17A5, DHFR, TSHR, HSD17B4, CLK2, ABCG4, KCNJ11, TRMT10A, MNX1, PHF2, CUX2, FAT4, PCDHB4, TSFM, TBC1D7, SMURF1, MYO3A, MAGED1, GPHN, MRPS22, TMEM135, NARS2, PIAS1, NAV2, SLC4A8, IDS, COQ8A, SRD5A3, KDM5C, NDE1, MAN2B1, EVC, CHMP1A, NUBPL, CASP2, CACNA1A, NEU1, MAP2K2, KCNJ6, EFTUD2, AP4M1, UBR3, HS6ST2, MAOB, MGAT2, RANBP2, NIBAN2, RAB5C, DPYD, SLC6A1, SLC25A4, NDUFA9, RTTN, IRS1, KCTD7, C15orf62, FTSJ1, UPF2, MGAT5B, ARNT2, ATM, ABI3BP, AGPAT3, ATP10D, GPD2, MAPT
Column: mmc3.xlsx-ID_Gold_Standard_Summary-GENE_NAME
Caption: 580 genes using landmark review studies on ID gene risk21,47, 48, 49, 50, 51 (**Table S2**)  Table S2. Gold standard for ID with evidencevaluesThe table provides information about the studies used to generate the ground truth labels for ID. For each gene, the base studies which indicates it as a risk gene are provided

Paper: PMC9278518 (part 1 of 2)
